Source: Rummagene, which extracts columns of genes from supplementary tables. Genes are given as human symbols even where the study used another organism, and not in the table's order.

Genes (5): ALDH1A3 CAV1 GAPDH PROM1 TM4SF1
Column: CAM4-8-6528.nxml--Gene_symbol
Caption: of previous literature. Quantitative real‐time PCR was used to validate the expression levels of ALDH**1**  The gene specific primer of interest genesALDH1A3RCAV1PROM1TM4SF1GAPDH

Genes (41): ADGRG2 ADM ALDH1A3 ARHGAP19 C19orf33 CAV1 CDO1 CH25H CPAMD8 CTXN1 CYSRT1 FGFBP1 FNDC4 GALNT9 GJB2 HBA2 HSPB8 IL18R1 IL33R KRT8 MGAT3 MYADM NBL1 NPM2 PEBP4 PEX6 PIWIL1 PLPP2 PROM1 RASD1 RGS2 SCARA3 SEMA3B SLC16A3 SLC27A6 SLC4A11 SLPI TM4SF1 TMEM163 TSPAN1 TUBB2A
Column: CAM4-8-6528-s001.docx-0-GeneSymbol
Caption: cutoff of >2.0 and independent t test with a P < .05 threshold (Table **S1**)  Click here for additional data file

Genes (43): ADGRG2 ADM ALDH1A3 ARHGAP19 C19orf33 CAV1 CDO1 CH25H CPAMD8 CTXN1 CYSRT1 FGFBP1 FNDC4 GALNT9 GJB2 HBA2 HSPB8 IL18R1 IL33R KRT8 MGAT3 MYADM NBL1 NGEF NPM2 NPTX2 PEBP4 PEX6 PIWIL1 PLPP2 PROM1 RASD1 RGS2 SCARA3 SEMA3B SLC16A3 SLC27A6 SLC4A11 SLPI TM4SF1 TMEM163 TSPAN1 TUBB2A
Column: CAM4-8-6528-s003.xlsx-N1b_N0_fc2_raw_p-GeneSymbol; CAM4-8-6528-s003.xlsx-N1b_N0_fc2_raw_p-SYMBOL2
Caption: Click here for additional data file

Genes (41): ADGRG2 ADM ALDH1A3 ARHGAP19 CAV1 CDO1 CH25H CPAMD8 CTXN1 FGFBP1 FNDC4 GALNT9 GJB2 HBA2 HSPB8 IL18R1 IL33R KRT8 MGAT3 MYADM NBL1 NGEF NPM2 NPTX2 PEBP4 PEX6 PIWIL1 PLPP2 PROM1 RASD1 RGS2 SCARA3 SEMA3B SLC16A3 SLC27A6 SLC4A11 SLPI TM4SF1 TMEM163 TSPAN1 TUBB2A
Column: CAM4-8-6528-s003.xlsx-N1b_N0_fc2_raw_p-ILMN_GENE
Caption: Click here for additional data file

Genes (33): ADGRG2 ADM ALDH1A3 ARHGAP19 CAV1 CDO1 CH25H FGFBP1 GALNT9 GJB2 HBA2 HSPB8 IL18R1 IL33R KRT8 MGAT3 NBL1 NGEF NPM2 NPTX2 PEX6 PIWIL1 PLPP2 PROM1 RASD1 RGS2 SCARA3 SEMA3B SLC16A3 SLC27A6 SLC4A11 SLPI TUBB2A
Column: CAM4-8-6528-s003.xlsx-bp_detail-GeneSymbol; CAM4-8-6528-s003.xlsx-bp_detail-SYMBOL2; CAM4-8-6528-s003.xlsx-bp_detail-ILMN_GENE
Caption: Click here for additional data file

Genes (41): ADGRG2 ADM ALDH1A3 ARHGAP19 C19orf33 CAV1 CDO1 CH25H CPAMD8 CTXN1 FGFBP1 FNDC4 GALNT9 GJB2 HBA2 HSPB8 IL18R1 IL33R KRT8 MGAT3 MYADM NBL1 NGEF NPM2 PEBP4 PEX6 PIWIL1 PLPP2 PROM1 RASD1 RGS2 SCARA3 SEMA3B SLC16A3 SLC27A6 SLC4A11 SLPI TM4SF1 TMEM163 TSPAN1 TUBB2A
Column: CAM4-8-6528-s003.xlsx-cc_detail-GeneSymbol; CAM4-8-6528-s003.xlsx-cc_detail-SYMBOL2
Caption: Click here for additional data file

Genes (40): ADGRG2 ADM ALDH1A3 ARHGAP19 CAV1 CDO1 CH25H CPAMD8 CTXN1 FGFBP1 FNDC4 GALNT9 GJB2 HBA2 HSPB8 IL18R1 IL33R KRT8 MGAT3 MYADM NBL1 NGEF NPM2 PEBP4 PEX6 PIWIL1 PLPP2 PROM1 RASD1 RGS2 SCARA3 SEMA3B SLC16A3 SLC27A6 SLC4A11 SLPI TM4SF1 TMEM163 TSPAN1 TUBB2A
Column: CAM4-8-6528-s003.xlsx-cc_detail-ILMN_GENE
Caption: Click here for additional data file

Genes (33): ADGRG2 ADM ALDH1A3 ARHGAP19 CAV1 CDO1 CH25H CPAMD8 FGFBP1 GALNT9 GJB2 HBA2 HSPB8 IL18R1 IL33R KRT8 MGAT3 NGEF NPM2 NPTX2 PEX6 PIWIL1 PLPP2 PROM1 RASD1 RGS2 SCARA3 SEMA3B SLC16A3 SLC27A6 SLC4A11 SLPI TUBB2A
Column: CAM4-8-6528-s003.xlsx-mf_detail-GeneSymbol; CAM4-8-6528-s003.xlsx-mf_detail-SYMBOL2; CAM4-8-6528-s003.xlsx-mf_detail-ILMN_GENE
Caption: Click here for additional data file

Paper: PMC6825983
